Paper: PMC12232671
Source: Rummagene, which extracts columns of genes from supplementary tables. Genes are given as human symbols even where the study used another organism, and not in the table's order.

Column: pnas.2419995122.sd01.xlsx-S1B_Overlap_DEGs-UP
Genes (302): A4GALT, AASDH, ABCA8, ABHD13, ABI1, ACSS3, ACTA2, ADAM10, ADAM18, AHSA1, AIDA, ALDH1A3, APOBEC3H, APOC1, ARAP2, ARHGAP18, ARHGEF3, ARID5A, ASB11, ATP1B1, ATP2A3, ATP4A, BCL2L13, BIK, BMAL1, BRSK2, BTD, C1QTNF1, C1S, CA11, CA4, CAMK1, CAMTA2, CAP2, CAPN6, CAST, CAVIN1, CAVIN2, CBX7, CCDC126, CCSER1, CD14, CD34, CD74, CDK9, CDR2L, CERS4, CETN3, CFI, CGRRF1, CHL1, CIMAP3, CLBA1, CLDN11, CLEC12B, CLU, CNNM4, COCH, COQ10A, CPNE8, CPSF4, CREB3L4, CREBRF, CREG1, CRIP1, CRY1, CSDC2, CYB5R1, CYGB, CYP11A1, CYP39A1, DAPL1, DDIT4, DEFB119, DNMBP, DPT, DTX1, ECE1, EDARADD, EFNA2, ELL, ELL2, EML1, ESPN, FADS3, FAM107B, FAM131A, FAM221A, FBXO21, FBXO6, FCGR2A, FHL1, FMR1, FSHR, FUZ, GALNT17, GDF10, GK5, GLB1L3, GLRB, GNA14, GNB5, GOLM2, GPR37, GSTM3, GTF2F2, GUSB, HES1, HLTF, HMGN4, HMGN5, HPRT1, HSD17B11, HSD17B12, HSPA4L, HTRA3, ICA1, IGSF11, IKZF5, IL1R2, ISYNA1, ITM2B, ITPR1, JADE2, JAKMIP1, JAM2, JAZF1, KANSL2, KCNK13, KCNK4, KDSR, KLHDC8B, KLHL26, KLHL4, KLK1, L3MBTL4, LAMP2, LCN2, LIMK2, LIPA, LMAN2L, LMBRD1, LRIF1, LRRC36, LTBP4, LYPD6, LYPD6B, MACROD1, MACROH2A2, MAN2A1, MAP3K5, MAPK13, MBNL2, MCF2, METRN, MFSD2A, MGST2, MID1IP1, MLF1, MLPH, MLXIPL, MOB3C, MOSPD1, MRGPRF, MRO, MXI1, MYH11, MYO5C, MYRF, NAB1, NAT14, NCOA2, NCOA7, NDRG3, NDRG4, NFATC2IP, NFIC, NFIX, NIBAN1, NINJ1, NOL3, NOXA1, NPDC1, NR0B2, NR1H2, NR3C1, NR3C2, NRTN, NT5C3A, NTRK2, NUDT11, NUDT9, NUP54, NUP62CL, OLFML1, OMA1, ORC5, OSR2, PCMTD1, PDK3, PDLIM3, PDP2, PDPN, PELI2, PERP, PHLPP1, PI15, PIK3IP1, PIM2, PIR, PLD1, PLP2, POSTN, PRPF3, PSAP, PTGDS, PTPN6, PTPRC, RAB11FIP1, RAB30, RAC3, RAF1, RASD1, RB1, RBM17, RBM23, RERGL, REXO4, RGL1, RGMA, RGS17, RIOK1, RNF13, RORA, RRAS2, SAT1, SBDS, SCD, SELENOK, SEMA3C, SFMBT1, SGCE, SGF29, SHFL, SHOC1, SIL1, SIRAL2, SLC11A1, SLC16A11, SLC1A6, SLC46A3, SLC6A8, SLC7A10, SLC7A4, SORD, SPOCK3, SRC, SSC5D, ST6GALNAC2, STX11, SUCO, SUN1, SUSD3, SUSD6, TAF7L, TBC1D19, TCEAL5, TCTN1, TEX15, TIMM44, TLCD5, TMEM123, TMEM229A, TMX4, TNFRSF12A, TNFSF12, TPST2, TRADD, TRIP6, TSPO, TTC8, U2AF2, UBXN2B, UBXN8, URGCP, USP13, VAMP4, VASN, VIT, VLDLR, VPS37D, VSIR, VSTM4, VTN, WDR44, YPEL3, ZBTB20, ZCWPW1, ZFYVE21, ZNF701, ZNHIT2, ZYG11B

Column: pnas.2419995122.sd01.xlsx-S1B_Overlap_DEGs-DOWN
Genes (326): ABAT, ABTB2, ACAA1, ACLY, ACTG1, AFAP1L2, AKAP5, ANP32E, ANXA5, APOA1, AQP11, ARHGAP22, ARHGEF2, ARHGEF9, ARMCX3, ARMCX6, ASAP3, ATG5, ATP1A1, AURKA, BCL11A, BIRC5, BUB1, BZW2, CADM4, CALB1, CALD1, CAMK4, CAPNS1, CARHSP1, CCDC42, CCNA2, CCND1, CCNG1, CD276, CDC20, CDCA2, CDCA8, CDT1, CENPE, CENPF, CERS6, CHGA, CHN2, CHST1, CMAS, CNN3, CNP, COL9A2, CORO1C, COTL1, CPM, CRAT, CREM, CRHBP, CRYM, CTNNBL1, CTSC, CYTL1, DAAM2, DBN1, DHCR24, DHRS11, DIAPH3, DICER1, DLGAP5, DOK4, DPYSL2, DUSP9, DYSF, EFHD1, EFHD2, EFNB1, EGLN3, EIF4EBP1, ELF4, ELMO2, ELOVL6, ENO1, ENO3, ERBB2, ESRP1, EVL, EYA2, FABP7, FAM228B, FBLIM1, FDFT1, FEZ1, FGF12, FGF20, FHL2, FKBP7, G3BP2, GALK1, GALM, GJB1, GNAI2, GPC1, GPSM1, GRIN2C, GSTM5, GTSE1, GXYLT2, H2AX, HEPH, HIPK1, HK1, HMGB3, HOMER3, HYAL2, ID2, ID3, IDH2, IDNK, IER3, IFNGR2, IGF1, IGF2BP1, IGF2BP2, IGFBP2, INTS6, IQGAP1, JAKMIP2, JUP, KIF15, KIF20B, KIF23, KIF2C, KIFC3, KIRREL1, KLHDC8A, KLHL7, KRT16, LARGE2, LCOR, LDOC1, LEF1, LFNG, LGI2, LIG1, LITAF, LMNB1, LTBP1, LYPD2, MAGED1, MAGED2, MAP2K2, MAPRE2, MAPRE3, MARCKSL1, MCM4, MCM6, MDFI, MDGA1, ME1, MEIS3, MFAP2, MFGE8, MLLT11, MMP15, MRPS30, MSI1, MTCH2, MTHFD1, MTSS2, MVD, MYBL2, MYD88, MYH7, MYL7, MYO1B, MYOM1, NAV1, NCAM1, NCAPD2, NCAPG, NDC80, NDP, NEK2, NENF, NES, NFE2, NR2F2, NRIP2, NRK, OBSL1, OCIAD2, P4HB, PAFAH1B3, PAG1, PAK1, PALLD, PAM, PARVA, PBX3, PCBP4, PCDH9, PDCD5, PDLIM1, PGM1, PHF24, PJA1, PLAC1, PLAGL1, PLD3, PLEKHO1, PLIN2, PLK1, PLK2, PLOD3, POC1A, PPP1CA, PPP1R1A, PPP1R3C, PRC1, PRDX2, PRSS12, PRSS35, PRSS55, PSRC1, PTDSS1, PTN, PTPRF, PUM1, PVALB, PXN, RAB15, RAB34, RAB3B, RACK1, RBM47, RBMS1, RELL1, REM1, RGS5, RND2, RND3, RNF175, ROBO1, RPS6KA1, RRM2, RTN4, RWDD2A, S100A10, SCN1A, SCRG1, SEMA4G, SEPTIN11, SEPTIN5, SEPTIN8, SERPINH1, SFRP1, SGO1, SGO2, SH3BGRL2, SH3GL3, SHB, SIGMAR1, SKP2, SLC16A1, SLC25A1, SLC25A13, SLC2A1, SLC36A4, SLC44A3, SMAD9, SMARCA4, SMARCC1, SMARCD3, SMC2, SMOX, SND1, SNN, SORCS1, SOX10, SPEG, SRI, STARD3, STMN1, STX10, SULT1C4, SVIL, SYNGR4, TACC3, TAX1BP3, TBC1D25, TBX3, TCAF1, TCF25, TEAD2, TFEB, TFRC, TGFB1I1, THBD, TIPARP, TKT, TLNRD1, TMC6, TMEM178A, TMPRSS5, TMSB10, TNNI1, TOP2A, TOX3, TPX2, TRAF4, TSPAN17, TSPAN9, TTC3, TUBA1A, TUBB, TYMS, UNC5B, UNG, USB1, VCAN, VCP, WDFY2, WDR13, WDR41, WDR86, WSCD1, XRCC5, YWHAB, ZNF703

Column: pnas.2419995122.sd01.xlsx-S1C_cluster_markers-gene
Genes (149): A4GALT, ACTB, ADGRG1, ANXA5, APOA1, AQP11, ARID5B, ARL2, ATP5MC2, BBX, BCAM, BOD1L1, C9orf152, CALD1, CHGA, CLU, CNN3, COL1A1, COL1A2, COX7B, COXFA4, CRHBP, CRYM, CST3, CYB5A, DBI, DDX24, DDX5, DEPDC5, EEF1A1, EEF1B2, EIF3E, EIF4EBP1, EMP3, FAM107B, FATE1, FAU, GADD45G, GAMT, GAPDH, GCN1, GNAI2, GNAS, GNG5, GSTM2, GSTM3, GSTP1, H2AX, H2AZ1, H2AZ2, HINT1, HLTF, HMGN5, HNRNPH2, HPRT1, HSBP1, ID3, IFI27, IGF2, IGFBP2, ITM2C, KIF5B, MAGED2, MARCKSL1, MDH1, MFGE8, MIF, MRPL17, MT-ATP6, MT-ATP8, MT-CO1, MT-CO2, MT-CO3, MT-ND2, MT-ND3, MT-ND4, MT-ND4L, MYL7, NDUFS6, NENF, NPM1, OSTC, P4HB, PDCD5, PFN1, PHPT1, PLD3, PPDPF, PPM1J, PPP1R15A, PRDX3, PRP4K, PRSS35, PSAP, PSIP1, PTN, RAC3, RACK1, RBP1, RHOA, RPL10A, RPL13, RPL14, RPL22L1, RPL23, RPL24, RPL32, RPL34, RPL35, RPL35A, RPL39, RPL5, RPL7, RPL9, RPS20, RPS27A, RPS4X, RPS4Y1, RPS6, RPS7, RPS8, RPS9, S100A10, SERPINB6, SERPINF1, SERPINH1, SFRP1, SLC25A43, SNRPB, SNRPD1, SON, SRI, SSR2, SSR3, STMN1, SUB1, SYNE2, TCEA3, TCEAL5, TKT, TMEM123, TMSB10, TMSB4X, TPI1, TSPO, TUBA1B, TUBB, VIM, YWHAQ

Column: pnas.2419995122.sd02.xlsx-S2B_cluster_markers-gene
Genes (232): ACTB, ACTG1, ALCAM, AMDHD1, ANAPC11, ANP32B, ANP32E, AP2S1, APEX1, APMAP, APOE, ATP5F1A, ATP5F1E, ATP5IF1, BAZ1B, BEX1, BUB3, C9orf152, CALD1, CALM3, CBX5, CCDC34, CCDC88A, CCT8, CDK1, CDK4, CDT1, CENPF, CENPW, CFL1, CKS1B, CKS2, CNTLN, COL14A1, COMMD4, COX5A, COX7B, COX8A, COXFA4, DAZAP1, DBI, DBN1, DCTN3, DCTPP1, DEK, DEPDC5, DLK1, DMAC1, DNMT1, DPT, DTYMK, EIF4EBP1, ELAVL1, ENY2, ERBB3, ERH, FDPS, FKBP3, FXYD1, GSTP1, GTF3C6, H1-3, H2AJ, H2AX, H2AZ1, H2AZ2, HELLS, HIPK1, HMGB2, HMGB3, HMGN3, HNRNPA2B1, HNRNPA3, HNRNPAB, HNRNPD, HNRNPR, HP1BP3, HPF1, HSP90AA1, HSPA8, HTRA1, IDH2, IGF2, IGFBP2, IGFBP5, IKBIP, ILF2, JUN, KIF20B, KIF5B, KPNB1, LAPTM4B, LBR, LMNB1, LRRC17, LSM2, LSM4, LSM5, LSM6, LSM8, LTBP4, MACROH2A1, MANF, MARCKSL1, MATN2, MCM3, MCM7, MDK, MIF, MKI67, MRPL57, MRPS6, MT-ATP6, MT-CO1, MT-CO2, MT-CO3, MT-ND2, MT-ND3, MT-ND4, MXRA8, MYH10, MYL6B, NASP, NDUFA11, NDUFA12, NDUFA6, NDUFB11, NDUFS6, NDUFS8, NHP2, NPM3, NUCB2, NUCKS1, NUDC, NUSAP1, ORC6, PARP1, PCLAF, PCNA, PFN1, PHF5A, PHIP, PIN1, PLK2, PLPP3, POLE4, POLR2I, PPM1G, PRDX6, PRKDC, PRSS53, PRTFDC1, PSIP1, PSMA4, PSMA7, PSMB5, PSMB6, PSMB7, PSMC3, PSMD2, PTGES3, PTK7, PTN, PTPMT1, PTTG1, RAD21, RAD50, RAN, RANBP1, RARRES2, RBM8A, RDH5, RFC1, RHEB, RNASEH2A, RNPS1, RPL37A, RPL38, RPN2, RPS27, RRM1, RRM2, S100A10, SCAND1, SEC61B, SEPTIN7, SERPINE2, SFPQ, SIVA1, SKA2, SLC25A43, SMC2, SMC3, SMC4, SMS, SNRPB, SNRPD1, SNRPD3, SPARCL1, SRSF2, SRSF5, SRSF7, STMN1, SUB1, SUMO1, SUPT16H, SYNE2, TCF21, TECR, TIMP1, TMEM131L, TMPO, TOP2A, TPM1, TPM3, TPR, TPX2, TRA2B, TRIM72, TUBA1B, TUBB, TYMS, U2AF1, UBA2, UBE2S, UQCC2, UQCRQ, USP1, VDAC3, WDR13, XRCC5, ZWINT

Column: pnas.2419995122.sd03.xlsx-S3A_cluster_markers-gene
Genes (417): AAMDC, ABHD10, ABHD11, ACAA1, ACAA2, ACAD10, ACADM, ACADS, ACADVL, ACOT7, ACTB, ACTR10, ADCK5, ADH5, AIFM2, AK3, ALAS1, ALDOA, ALG2, ALG5, ALPL, AMH, AMHR2, ANAPC10, ANAPC13, ANGPTL4, ANXA4, AOPEP, APOA1, APOE, AQP11, ARHGAP18, ARL2, ARPC1A, ARPC5L, ATAD1, ATP5F1A, ATP5F1C, ATP5PF, ATP6AP2, ATP6V0D1, ATP6V0E1, ATP6V1E1, ATP6V1G1, AVPI1, B3GNT7, BDH2, BLVRB, BNIP3, BPNT1, BST2, BUD23, CAPZA2, CASP3, CASP6, CBX4, CCDC13, CCND3, CCNDBP1, CCNG1, CCT8, CD22, CD2AP, CD36, CD9, CEBPZOS, CFAP298, CHMP2A, CIAPIN1, CIB1, CISD2, CKB, CLIC1, CMAS, CNIH4, CNN3, COA4, COL1A2, COL3A1, COMMD10, COQ10A, CORO7, COTL1, COX5A, COXFA4, CPA1, CREG1, CRELD1, CREM, CST3, CTSA, CTSC, CTSH, CTSL, CUL5, CXXC5, CYB561A3, CYB5A, CYP11A1, CYP17A1, CYP27A1, CYRIB, DAD1, DCUN1D5, DECR1, DEGS1, DEPDC5, DHRS7, DLD, DNAJC1, DONSON, DPH2, DUSP9, ECI2, EEF2, EIF4EBP1, EIF5A2, ELOC, EMC2, EMC7, EMC9, ENOSF1, ENPP5, ENY2, ESD, ETFA, ETFDH, ETFRF1, ETNK2, FABP3, FAM114A1, FAM120A, FAM174C, FDX1, FDXR, FH, FLNA, FUCA2, GALK1, GCDH, GCLC, GET1, GGH, GHITM, GLB1, GLRX, GMNN, GNAS, GNG5, GNPDA1, GNPNAT1, GPD1L, GPX3, GSTM2, GSTM3, GTF2A2, GTF2F2, GTF2H5, H1-3, HACL2, HADHA, HADHB, HEXA, HIBCH, HIPK1, HLA-DRB5, HMGN3, HPGD, HSBP1, HSD17B11, HSD17B12, HSD17B6, HSD17B7, HSDL1, HSDL2, HSPA9, IDH3G, IGFBP5, IMMT, INHA, INSIG1, ISCU, ISOC1, ISYNA1, ITFG1, ITM2B, JKAMP, JTB, KLF3, KLHDC8B, KLHL41, KRIT1, KYAT3, LAMC3, LAPTM4B, LEPROTL1, LIPA, LMBRD1, M6PR, MACROH2A2, MAN2A1, MAPRE3, MCAT, MCTS1, MDH1, MDH2, ME1, MED8, MESD, MFGE8, MGARP, MGST2, MGST3, MIS18A, MPC2, MPG, MPLKIP, MRAP, MRM3, MRPL16, MRPL17, MRPL21, MRPL34, MRPL35, MRPL39, MRPL46, MRPL50, MRPL57, MRPS22, MRPS28, MRPS6, MT-ND3, MT3, MTCH2, MYL12A, MZT1, NAALAD2, NBL1, NDUFA2, NDUFA5, NDUFAF3, NDUFB5, NDUFC2, NDUFS7, NDUFS8, NDUFV1, NECTIN2, NFS1, NFU1, NIT2, NOAZFP, NOP53, NOSTRIN, NPTN, NR2F6, NSDHL, NSMCE1, NXT1, ODC1, OGFOD1, OMA1, OPTN, OSGIN1, OSTF1, PARL, PCMT1, PDHB, PFN1, PHYH, PIP4P1, PLA2G1B, PLAAT3, PLP2, PLPP3, PLRG1, PLTP, POLE4, POLR2G, POMP, PON2, PON3, POP5, PPA1, PPA2, PRDX3, PRDX4, PRKAR2B, PRMT3, PRPSAP2, PRR13, PRSS35, PRXL2A, PSENEN, PSMA1, PSMA2, PSMA4, PSMB3, PSMB5, PSMD6, PSMD7, PSME2, PTN, PTP4A1, PTRH2, PTRHD1, PYCARD, RAB11A, RAB3A, RARRES2, RBIS, RER1, RGN, RGS16, RGS3, RHBDD2, RMDN1, RMDN2, RNF149, RPL19, RPL35, RPL37A, RPS27, RPS27L, RWDD3, S100A10, S100A16, SAT1, SAT2, SBDS, SDF2, SEPTIN6, SERINC2, SERPINA5, SERPINB1, SERPINI1, SH3BGRL, SH3BP5, SIAH2, SLC25A28, SLC25A43, SLC40A1, SMIM1, SMIM13, SMS, SNAPIN, SNX2, SOD1, SOD2, SPCS1, SPINT2, SPMIP1, SPOCK3, SPRYD7, SQSTM1, ST3GAL4, STAR, STARD10, STARD3NL, STC1, STYXL1, SUB1, SUMO1, SUPT4H1, SURF2, SVIP, SYNGR2, TAF10, TATDN1, TBC1D25, TCAF1, TECR, TERF2IP, TESC, TFB1M, TFB2M, TFG, TFRC, TIMM17A, TIMM21, TIMM22, TM2D1, TM2D2, TMBIM4, TMBIM6, TMED4, TMEM126A, TMEM201, TMEM254, TMEM45A, TMEM50A, TMEM59, TMEM70, TMEM97, TNNT1, TOMM22, TOR3A, TRAP1, TSC22D3, TSG101, TTC8, TUBA1C, TUSC3, TXN2, TXNDC17, TYW3, UBE2N, UBE2S, UFD1, UGP2, UQCRC1, UQCRQ, URGCP, UXS1, VAMP8, YPEL5, ZNF483, ZNRD2
